Paper: PMC7360734
Source: Rummagene, which extracts columns of genes from supplementary tables. Genes are given as human symbols even where the study used another organism, and not in the table's order.

Column: 41467_2020_17206_MOESM9_ESM.xlsx-K562-Unnamed_0
Caption: silencing of LTR2B and LTR2 elements by CRISPRi significantly suppressed cell proliferation in both K5**6**  Supplementary Data 6
Genes (49): IL18RAP, MARCKS, RNASET2, FAM89A, IL12RB2, PTPRJ, RPS23, LRCH2, PAQR8, PCSK9, VSIR, VWA1, FLOT2, WAS, CD24, NNMT, ZNF320, MAML3, FYB1, ZNF586, HMGCS1, CORO1A, ME1, SSX2B, INPP5D, ZNF468, COL6A3, APOC1, ACAP1, TNS4, IL23R, MRPL20, CD52, ENTHD1, APOL1, CATSPERB, APOBR, CYRIA, PTGER3, SELENOP, ARAP3, MS4A3, LSS, MYO16, ZNF611, APOE, ZNF44, SLCO2B1, KIT

Column: 41467_2020_17206_MOESM9_ESM.xlsx-OCI-AML3-Unnamed_0
Caption: silencing of LTR2B and LTR2 elements by CRISPRi significantly suppressed cell proliferation in both K5**6**  Supplementary Data 6
Genes (92): SLFN13, AMOTL1, HGF, PLD4, NEGR1, MPO, APOC1, ANKLE1, CEP162, APOC2, PFKM, MLC1, SLAIN1, GOLGA8N, TEAD1, TRIM36, PDK4, NECTIN2, SHOX2, TSPOAP1, E2F7, HSH2D, CCNA1, MBOAT2, AKT3, CORO2A, SERPINB9, SESTD1, PERP, BMPR1A, S1PR4, ICAM3, TUBA4A, CSPG4, PROSER1, ITGB7, SDC3, DPP4, ST14, SLC1A3, HOXA7, CDKN2C, GNAI1, MAP3K21, GASK1B, SMAD5, ALDH16A1, ABTB2, ZNF254, HMX3, LIN7A, KDM5D, GPR183, TRPM4, ART3, DZIP1, GOLGA8K, ADGRG5, LGALS9, EPB41L2, LPL, ARMC5, EPAS1, ASRGL1, CXXC5, SPIRE1, BIK, FAAH, HMX2, PTGER3, SLC4A11, AQP3, JUND, SLC29A2, GAS6, PRRG4, CFAP263, ANXA2R, CYSLTR1, SULT1B1, ELOVL6, GPR85, PLAU, ITPR3, TUBB4A, MARCKS, BEX3, ECM1, TMT1B, PRSS57, THBS1, PLTP

Column: 41467_2020_17206_MOESM12_ESM.xlsx-Sheet1-Targets
Caption: Reads from high-throughput sequencing data generated here or from external datasets (Supplementary Data **9**)  Supplementary Data 9
Genes (239): MAFF, TCF7L2, ZSCAN29, MCM3, ARID1B, TFDP1, IKZF1, SMARCE1, HCFC1, HMBOX1, KMT2B, JUNB, PKNOX1, CEBPZ, ZNF24, E2F7, SIX5, CHAMP1, BCLAF1, MCM5, PHF8, CHD7, TCF12, DNMT1, TARDBP, IRF1, CREB1, WDR5, U2AF1, SIN3A, SMC3, HDAC2, FOSL1, TOE1, LMO2, GTF2B, MGA, CBX2, RFX1, FOXM1, THRAP3, RB1, NFIC, GATA2, RBBP5, NFYA, MTA2, SNRNP70, CTCF, ZBED1, HNRNPL, NELFE, POLR2A, ZNF384, TAL1, FUS, DEAF1, THAP1, MNT, PTBP1, E2F4, ZKSCAN1, CTCFL, ZMYM3, ZNF143, FOS, EZH2, CCNT2, SRF, RNF2, SAP30, DPF2, MAFK, SRSF1, KAT8, SMAD5, ZBTB33, CHD4, GTF3C2, NR2C1, SREBF1, RAD51, ZEB2, PRPF4, ARNT, SUZ12, NBN, CSDE1, ZNF263, ELF1, POLR3A, ATF3, CBX5, RUNX1, TAF1, HMGN3, ARID3A, L3MBTL2, ZC3H11A, MEF2A, YBX1, BCOR, STAT1, RBFOX2, DDX20, HES1, JUND, CREB3L1, MYNN, SMAD2, NCOA1, KAT2B, ETS1, BRD4, HDAC6, RCOR1, LYL1, NKRF, CBX1, FOXA1, NFE2, MAZ, EP300, BRCA1, KDM1A, NCOR1, UBTF, XRCC4, NRF1, GTF2F1, ZNF407, HDAC1, SETDB1, JUN, NR2F6, LEF1, TCF7, USF2, HNRNPUL1, GABPA, ZNF592, BMI1, SP2, NR2C2, TAF7, GATA1, CREM, ZNF274, MTA1, BHLHE40, BRF2, NFRKB, DROSHA, CUX1, ATF1, SMARCB1, PHB2, ZNF318, HDGF, TBL1XR1, FLI1, ZZZ3, TRIM25, ETV6, SPI1, KDM4B, PML, NFYB, TBP, ESRRA, TRIM24, SIRT6, NR2F2, MITF, ATF2, CHD1, STAT2, ZMIZ1, IRF2, ELK1, AGO1, MAX, EGR1, STAT5A, BRF1, CEBPB, SIN3B, POLR3G, YY1, NFXL1, ZNF316, RFX5, TRIM28, MBD2, CEBPD, CBX3, CDC5L, ZC3H8, SMARCA5, H2AZ1, ZBTB2, RAD21, NSD2, MLLT1, ZBTB11, HLTF, E2F6, KDM5B, RING1, SUPT5H, USF1, NONO, U2AF2, COPS2, ELF4, MIER1, CBX8, EMSY, FOXK2, YBX3, REST, TEAD4, SMARCA4, MYC, LARP7, MCM7, ERG, TAF15, BACH1, KLF16, CHD2, SP1, MXI1, ZBTB7A, BDP1, ZHX1, ZBTB40, NR2F1, E2F1

Column: 41467_2020_17206_MOESM5_ESM.xlsx-AML_associated_TSS_LTRs_txt-gene
Caption: overlapped an A-DAR element. AML samples displayed 31–53 such transcripts, whereas differentiated cells had **2**  Supplementary Data 2
Genes (17): FIRRM, NBPF9, PRCP, RHEX, ZNF75D, TP53BP1, H1-0, PARP16, EXOSC7, SAGE1, SPECC1, ALDH3A2, SUOX, NME7, PLEKHA5, CDRT4, CD38

Column: 41467_2020_17206_MOESM6_ESM.xlsx-enriched_TFs_txt-Unnamed_0
Caption: ERV family, in a statistically significant manner, yielding a list of 217 TFs (Fig. **3**)  Supplementary Data 3
Genes (215): BCLAF1, RBFOX2, EP300, E2F1, SMARCE1, PHF8, NFRKB, NCOA1, CREB3L1, ZFX, CDC5L, YBX3, CHD4, CAVIN1, SREBF1, ZBTB11, NR2F1, SIN3A, ZNF143, L3MBTL2, ZNF740, SIN3B, ZMIZ1, ZNF639, CHAMP1, HES1, ZKSCAN8, ZNF83, ATF1, KDM1A, RUNX1, NSD2, ETS2, TAL1, PBX2, RCOR1, FOS, HCFC1, MCM7, ZNF589, NFYA, MAZ, MCM3, TRIM24, KDM4B, ETV6, HDAC2, ZMYM3, GABPA, LEF1, HDAC8, MBD2, ILK, ZNF318, RNF2, NCOR1, TCF12, ZC3H11A, ZNF512, ZNF24, HINFP, CREM, ZBED1, SUPT5H, SIRT6, ARID3A, ZNF354B, TAF15, PTTG1, CEBPD, MYNN, TCF7, DNMT1, E2F6, BRD4, CHD1, TFDP1, CSDE1, NR4A1, DIDO1, BHLHE40, NONO, RAD51, ELF4, PYGO2, NR2F2, NFYB, ETV1, FOXJ2, E2F7, REST, KLF13, GTF2A2, MAFG, ATF2, MIER1, ZNF766, NR2C2, TBP, TRIM28, PTBP1, NFIC, STAT5A, MITF, GATA2, KDM5B, MYC, ZBTB33, SMAD5, ARNT, JUN, HMBOX1, DPF2, ZNF407, PKNOX1, MLLT1, CBX3, IRF2, MAFK, YY1, ELF1, CTCF, SP1, EGR1, TARDBP, CBX5, THRAP3, ADNP, NR2F6, ZNF592, KLF1, TEAD2, MGA, TOE1, HNRNPUL1, HDAC1, ID3, FOSL1, ZBTB7A, ATF3, ZSCAN29, MCM5, NRF1, RFX1, ZKSCAN1, ESRRA, CUX1, ARID1B, TAF7, MEF2D, FOXM1, ZNF584, SPI1, MAX, FOXK2, BACH1, SETDB1, USF1, ZBTB40, IRF9, NBN, NFXL1, ZNF175, USF2, ZEB2, NFE2L1, KAT8, ZHX1, YBX1, MTA2, ZNF197, ZNF316, ZBTB2, IRF1, LARP7, ELK1, MTA1, EMSY, TBL1XR1, JUND, PHB2, CEBPB, ZNF644, ZNF384, RB1, HDGF, ZZZ3, KLF16, CBX1, MNT, NFE2, NKRF, CEBPG, E2F5, MAFF, JUNB, HLTF, BCOR, IKZF1, SMARCA5, DDX20, SMARCA4, GTF2E2, RELA, ZNF263, CREB3, TRIM25, TEAD4, NR2C1, RBBP5, UBTF, POLR2A, CHD7, ZC3H8, TSC22D4

Column: 41467_2020_17206_MOESM10_ESM.xlsx-Sheet1-Unnamed_7; 41467_2020_17206_MOESM10_ESM.xlsx-Sheet1-Unnamed_8
Caption: activation, we analysed matching DNase-seq and RNA-seq data from the Blueprint consortium (n samples: 2**7**)  Supplementary Data 7
Genes (33): CAMK2D, CENPA, ZNF611, SCIN, FAM111B, APBA2, APOL1, GALC, MS4A3, RNASET2, RPS23, RPL7L1, FLOT2, TNS4, MRPL20, MYO7B, DLC1, MYO18B, LAMB2, ZNF626, GCA, VWA1, IL23R, ASRGL1, TPD52, AHSP, GSTA4, APOC1, ZNF486, MTARC2, BIK, ZNF320, ZNF586
